Gene lists read by software from the paper's tables and supplementary files (Rummagene). Names were converted to human gene symbols, whatever the organism studied; row order is not kept.

Genes (1591): APOE FKBP1A LDLR PPDPF UCHL1 LRRFIP1 MAD2L1 CD4 PRDM1 GYPC IGFBP7 IGFBP2 LMO2 HBA2 MEF2D GASK1B NFKBID VPS13C GYPB TJP1 TMEM100 SEMA3D CHD1 EDNRB SGCD TEAD1 NT5DC2 PTPRF NKAIN3 FCGRT CENPF ANXA5 MEF2A LGR5 BLNK NKAIN4 HSPA1B MMP17 PRSS35 SULF2 MT2A CD68 BTBD3 H1-2 TUBB6 PPP1R15A ZFP36L1 FCHSD2 FTH1 ALDH2 SKP1 PPT1 ANGPT1 CTDSPL UBE2S SORT1 CYFIP1 ETF1 PIM3 PPFIBP1 PPIA TRIM38 YWHAB HSPA1A SRSF2 HLA-DMB MSN SLC43A2 RB1 COL5A1 IGSF8 P2RY13 CALCRL PDGFRA SAMSN1 ZNF503 H4C3 ROBO1 CTSD ACSL1 COL2A1 FLRT3 CDCA4 PMP22 PYGL CHCHD6 C2 APOD FECH CMTM6 HSPA8 TMEM123 PTPN6 SIVA1 RFC3 PCGF5 MGAT1 SOCS3 PARP14 COL21A1 HLA-A ACTG2 SETX TGFBR2 CD86 LMNB1 FGL2 SMC2 NRIP1 VASP IRF2BP2 ANXA11 RPA3 HERPUD1 CD14 TBC1D4 CNN3 STXBP1 HSD17B11 GSN LMNA PSMD14 PUF60 DAB2 TSPAN7 TYROBP STARD13 THSD7A MMP2 FN1 PSAT1 ACTB ARL6IP1 MAT2A SERPINE2 SPTAN1 DOCK8 ARRB2 PDRG1 PLD4 S100B GPR65 YBX3 RIOK3 KPNA2 RAD21 HCST GABARAPL2 RNF130 TSPAN10 AHCYL2 CDKN2D MYL4 TMSB4X PEA15 GPSM3 ECSCR PLAUR JPT1 MAP3K2 RHBDF2 SNRPE SIRPA DUSP1 ANK3 IGFBP5 CTSA CDH1 INPP5D NPC2 ZC3H12C TIMP3 CCDC80 LGI4 VIM DNAJC8 MALT1 MS4A7 CD84 FBXO2 AAK1 GPR143 RPL12 CSF3R FMOD SKIL WASHC4 POU3F3 HSPH1 CDH6 PLA2G15 CDK1 PTN ELOB PAG1 ADAM23 CCDC88A ANKRD28 ALDH1A1 EPM2AIP1 TESC NPL PCF11 CD74 SYK ATP5F1E FAM111A LYZ CLEC14A HLA-DRB1 ITPRID2 CYB5A PTTG1IP RNASE6 S100A13 PPIF SCG5 IL6R ACTN4 GDF10 SRPX LRRC17 TBX21 LAPTM5 IL11RA CD163 ITGB8 GRK2 GRIA2 CSRP1 SLC2A3 GAL3ST1 GAPDH METRNL CD9 POSTN TXNIP NRP2 GRN STK4 TMEM132B KLF4 PEPD DEK XKR4 SNX2 ANXA2 ELL2 RRM1 CMC2 CKS2 MT-ND3 PMP2 CRISPLD1 DIP2B PDE5A NDRG2 NAMPT LILRB5 INSC KLF6 LY6E LAMA4 SNX18 DCT CCL3 SPHK1 RGS19 FXYD3 LIMA1 ITGAM PPP1R14B EVI2B LUM LGALS1 ZWINT SLCO2B1 SCRG1 TSC22D3 LAMB1 STRADB NRXN3 CENPX SPTBN1 FMNL1 MT-ND1 MZT2B PPIC PCNA PDLIM2 TOR4A PTCH1 FCER1G RBM47 FOXD1 JAM3 NFKBIA KCNE4 CCDC170 NUCKS1 CYP27A1 HLA-C UBE2D3 CHL1 MYLIP COMT TNFRSF11B TRIL BACE2 SOX10 OSBPL11 FNIP2 TMOD2 SQLE SNX6 SSX2IP PPP1R15B FCGR2A ST3GAL4 LRRC4C OGFRL1 MGLL DAG1 GLTP CD81 NAV3 MYH9 RAB20 CASP3 PLEKHA5 MLIP WWP1 COL9A1 CD37 CTSL GATA3 NDC80 PICALM SAT1 MFSD1 HEXA NUDT4 TBXAS1 FOSL2 UTRN NPFFR1 IRX5 NAIP SAMM50 CREM ABCA8 S100A6 ABCA10 SERPINF1 ROBO4 TUBA1A CEBPB ACKR3 MET VAMP5 SOCS1 CDH11 STAT3 SP5 FAHD2B ATP6V1B2 SPINT2 HBEGF CXXC5 PTGER4 GPC3 CALM1 RRBP1 HBG2 MEF2C RAB11A NFKBIZ CTNNAL1 WWTR1 COL6A3 PDGFB BHLHE41 GNG11 PCDH7 CTSZ CNPY3 RASSF4 PMEPA1 HDAC9 LUZP2 RCN3 TMSB10 CALM3 HSP90AA1 SDCBP2 RPLP0 HS3ST3B1 SCN9A PAPPA HBG1 SEMA5A F3 PCDH12 RFLNB SOCS6 PTTG1 HEY2 RAB38 SLC7A5 SLC26A2 FBN1 SMIM1 PLLP MCOLN1 BLVRB USH1C ISLR CORO1A UBE2H BTG2 NCKAP1L NDNF HSP90B1 CRISPLD2 H2AZ2 BNIP3L MLPH GRB2 GPC1 TAGLN2 NUSAP1 THEMIS2 RGS1 FIBIN MMP15 C1orf115 ID2 PODXL NKD1 EPS15 TSHZ2 RGS2 EFHD2 TMEM230 A2M PCLAF COL5A2 ACTR2 VASH2 NID2 GPNMB METAP2 ELN YTHDF3 CLU SPC25 GLIPR1 FOLR2 PLPP3 PTH1R DAAM1 SYNE2 CELF2 NCF2 PIN1 CYSTM1 GIMAP4 SPARCL1 LAT2 COL9A3 LAMC1 CAVIN1 DUSP6 BCAM TXN PTPRC PTBP3 PNRC1 C7 PCOLCE ADGRE5 ST6GAL1 TTYH3 C5AR1 SP100 ABCB5 TOP2A EHD4 NEK1 BICD1 ETS1 SKAP2 S100A16 NEDD4L RPS2 PTGDS FRMD4B RAB31 IFIT2 NUFIP2 SPATS2L ARID5A PRMT2 LRATD1 CDH7 SLC25A39 HLX OTUD1 ASPN FIS1 KRT19 CD53 SRGAP1 GJB6 SPI1 CALD1 TSPAN15 UCP2 MGP TYRP1 EMP3 TXN2 CEP350 RGS10 MEGF9 MMP16 PPP1R1C COL1A2 COL4A1 PPP1R3B PER1 BNC2 VGLL3 DDX3X TFRC DOCK2 RCSD1 IL6ST ZNF703 AOPEP ITM2A SIDT1 CDKN1A CTSK MYO6 ACP5 CPB1 SORBS1 TCP11L2 RUNX1 CTSB WIPF1 FOXC2 AKAP1 ARHGEF10 CDK4 MOB1A LPAR1 SLC1A3 AHNAK2 BSG THSD4 RHOU BMP2 PTPDC1 ASPA AKAP13 EDN3 RAB3IL1 CTSC GATM MFAP2 IFT25 COL28A1 SGK1 APCDD1 COTL1 PPP1R18 POLR2L S100A11 FXYD6 EGR3 PTP4A2 HMGN2 FKBP8 H2AX HSPA12A HGF ADGRG2 MARCKS PKDCC HNRNPU CREG1 SPRY1 LIPA MEOX2 TALDO1 CYP1B1 MNDA ATP2B1 RPL22L1 ENDOD1 RPL29 NPR3 EPB41L3 EGFR ARPC2 MS4A4A CYP2E1 ECRG4 MINDY2 MYO9B GNA15 ADCY7 ANP32B FERMT3 TMEM106C LIMS1 ESAM PCSK1N LRRN3 IER3 EDNRA TNFAIP2 RORB FPR1 EP300 NINJ1 CBX5 RNF213 FIGN PIR NR2F2 NASP CLTA RAPGEF5 ATP6V0B WFDC2 EPHX1 RASGEF1B CASP1 TACC1 CLDN9 CYBA DDX21 PSME4 SNX9 RHOB USP53 ITGB3BP CKLF ADAMTS1 CUEDC2 PPP2R2B SNX21 EPCAM CCL4 RAB27A PIM1 NFE2L2 LTC4S KDM6B MOXD1 RHOBTB3 PDGFRL TNFAIP3 MT-CO2 TASL VAMP8 FBLN2 JUN NICOL1 PDGFD PDGFC HMGCS1 USP36 ABLIM1 KRT8 ARHGAP45 CNTN1 PCDH9 HCLS1 LST1 GLRX5 HMGA1 EPB42 TFEC SMAP2 DMXL2 ITGA6 EFNB2 CFLAR CITED2 TWF1 ARID3A F13A1 LRRC75A FBXO7 CCR1 M6PR PLSCR1 BST2 CAV2 CDH5 EGFL6 FKBP15 DICER1 DMTN NAGA HNMT SNX3 LSM3 ENTPD2 GAP43 APOC1 KDELR3 COLGALT1 IFITM2 ID4 PTAFR GPR137B EMILIN2 AKAP12 C2CD4B INTS6 LPGAT1 PAX3 OTOR SLA COL6A2 BIRC5 AFAP1L2 LRRTM1 ATP1A2 HAPSTR1 TMPRSS5 MIMS2 GAL SCN7A ZFAND5 RNF149 CRIP2 NFIL3 LCP1 SH3BGRL3 PLEK ALX1 GNG2 HPGD MDK MIA2 NCAM2 CTSS MAZ PDLIM4 ARHGAP15 MYO10 R3HDM4 L1CAM KLF2 RRM2 PSMC3 QKI KLF5 HBQ1 PABPC1 CSF1R SGMS1 REV3L PAFAH1B3 GPM6B HLA-DRA METTL9 MITF ALCAM UBL3 CKS1B KHDRBS3 FADS2 DPP7 TIMP2 UBE2E3 SNCA SH2B3 TLR2 CEP170 LTBP4 RND3 OGN PRXL2A EGFL7 FAP COL1A1 RESF1 WDFY3 COL6A1 FGF9 RHOC SQSTM1 ABI1 TNFRSF11A DACH1 ZNF106 GNA13 LYN VWA1 SNRPB PLXDC2 ATP6V0D1 STK32A ID1 COPZ2 PCOLCE2 GPM6A MIDN TPP1 GJA1 BCL2A1 ENAH ASRGL1 SMCHD1 CANX TAGAP MAP3K8 SESN1 CCNDBP1 MYO5A MYO1F EMP1 FOXD3 STK17B PFN1 NNAT MAF1 VCAM1 UGT8 NREP RIMS2 AXL PDIA3 MBP PREX1 SPTSSA GFRA3 BRI3 C1QL1 APLP2 PCDH18 UBE2C UBXN2A ELF1 TGFBI INSIG1 REL LGALS12 ARHGAP26 CREBRF SPOP SIGLEC1 UBALD2 COL4A2 RBP1 HES6 KLF3 MCL1 CRYAB JMJD1C TNFRSF1B FARP1 FYB1 NABP1 PRDX2 GMFG PLEKHG1 CD200R1 CDO1 ARHGAP29 SNRPF NCOA4 SLC26A7 CCN1 KLF9 ODF2L RHOG AHSP MKNK1 ABCG1 GADD45B PLPPR5 OMD SVIL EIF3E NELL2 CAV1 LHFPL6 ROCK1 FAM53C MT-CO1 CLDN4 ITGA2 IFI16 SLC40A1 MXRA5 PTPRE ADGRB3 IER2 ZEB2 CFH PLAAT3 H2AC20 ITGA8 SFRP1 CKAP2 CAPZB SELENOP IVNS1ABP HSPG2 SMOC2 CD34 SLC4A1 ADAM17 TACC2 FOXO3 TGM2 NCAM1 CLDN5 NCAPG ZNF267 KRT1 CHST9 WDFY1 FAM91A1 CRYM LRRN4CL PTX3 TRIB1 CD55 OSBP2 OSBPL9 SAMHD1 IRF8 ANP32E HAGH HBA1 LITAF TGFBR1 ANKRD12 SYT1 RELN TUT7 UACA RANBP2 SLC25A51 TLR4 DCLK1 TPT1 NCOA7 NFATC2 CFL1 OSR2 ASS1 FYN C1QA SELENBP1 OLFML3 CRYL1 BAMBI CCL4L2 CPE PTPN2 SLITRK2 MCAM FUT8 ARHGAP20 IL10RA ADAP2 PTMS FDFT1 LPL DUSP2 HBB CLDN11 ARL4C SDCBP RBPJ TSC22D4 GRIK3 C1QC CSRNP1 IGSF6 RAB7A PSIP1 LAIR1 GSPT1 CDV3 GLUL GSTP1 HINT1 CD63 NR4A2 SYNE1 GZF1 BIN1 LPAR6 PLXDC1 ITGA10 C9orf72 RAPH1 TMPO DHH PPP1R1B SOD2 CCL14 VCL ZNF331 WLS DUSP11 PLEKHO2 BZW2 SRGAP2B FGFBP3 CD28 EVI2A SPECC1 DCN ARHGAP18 RPL36 SLC15A3 FLRT2 WDR45B ATP1A1 PLXNC1 CHORDC1 RAP2B COCH DST ATAD2 NUPR1 CLCN7 TYMP ANKRD50 SNRPD1 GPR183 NLRP3 PRNP CCL3L1 CCL2 UNC93B1 SLC16A2 IGFBP6 RIN2 ADAM10 TPST2 PCBP4 CD163L1 MRC1 SLIT2 CA3 CD209 HMGB1 MGST1 COL9A2 SPARC CXCL16 MT3 PLS3 TBC1D9 ACAP2 BCAT1 PHLDA3 ERBB3 ABRACL ANXA1 ARL4A CRABP1 ST3GAL6 SLC3A2 CMTM5 RPL8 OAZ1 H1-3 DAB1 PAQR6 CTHRC1 HAVCR2 TF TPM3 IL4R BMP5 PLXND1 LGALS3 ADIRF PLEKHB2 DOK2 MKRN1 TBC1D7 CKB ITGB2 CPEB4 CALB1 METRN ARPC3 CMKLR1 SLC9A9 COL12A1 CST3 NTRK3 SPRED1 FGFR1 ALOX5AP MICALL2 ZIC1 ITM2B MPP1 AIF1 TGFB1 SOX2 MT-ND2 LGMN SLC5A3 ZFHX4 DUT CYRIB RGS20 YOD1 ZNF536 GAS6 NR2F1 CARD8 MSMO1 NHERF1 OAF ALDH1A2 CCDC85B HLA-B RPS18 COL15A1 CELF1 CNP BCAN NACC2 HMGB2 ARHGAP42 BRICD5 PMAIP1 ITM2C NOTUM CDKN1C ZNF385D MATN3 C6orf62 SELENOT PDK4 ADAM12 NBL1 TRPM1 YPEL5 DDIT4 KLF1 TBX2 TENT5C RAB32 DPYSL3 NCF1 FAM107B ALAS2 EZR TUBA1B WSB1 ZBTB20 C3AR1 TDRD3 ADA2 VAT1 GPR155 IFI27L2 KRT18 ICAM1 MAP3K1 FBLN1 SLC25A37 COL14A1 MAP4K4 TRIM58 H1-5 TAPBP BANF1 ARID5B COL26A1 EGR2 ELOVL2 LCP2 LYVE1 TMEM106A ARL4D RNF24 RHBDF1 MAN1A1 SECISBP2L HRH1 EPB41L2 MYL9 PDZD2 KCTD12 IFRD1 BCL2L1 PECAM1 DBI CEBPD MAPKAPK2 CLDN3 VEGFA MS4A6A CLMN SEMA3B SLC24A5 CADM4 NEU1 YBX1 IER5 DCK CD44 SCD B3GNT5 MARCKSL1 UBE2T ARHGAP30 TPM1 FAM181B KDELR2 SLC35F1 PTPRZ1 AFF3 ATF3 SLC7A8 TNFAIP6 MSR1 ATP6V0A1 FADS1 RNF13 TUBB2B SRGAP3 GMPR GIMAP7 PEBP1 CENPH PTEN PTPN14 PRIMA1 GATA2 IRS2 BID SFMBT2 BLVRA CXADR GNAI2 CDH19 FOSB CYTH1 HAPLN1 CITED1 SORCS1 LMTK1 RETREG1 AP1B1 PON2 MYADM STX7 RNASE11 ARPC1B SCAMP2 CAT SKA2 RBM38 RAB11FIP1 FXYD5 H3C8 RHOJ TUBB THBD LAMP2 CD300A TMTC1 MAP3K3 H2AZ1 GAS2L3 FAM120A CREB5 PRCP CSF2RA C1orf198 RNASET2 SLC38A2 TNS3 PTGES3 CD24 PDE4B NTRK2 IPMK CNMD TIMP1 RAN COL11A2 MAP2K3 IKZF1 COL3A1 HILPDA STMN1 KBTBD8 MTMR6 TSPAN8 NCF4 TGFBR3 FSCN1 PLTP GDF15 OLFML2B IFITM3 ASAH1 MPEG1 ADIPOR1 FTL SOX18 MGAT4A CRABP2 RAMP2 BCL2 KDR HPGDS EMP2 PLAC9 TPM2 ANKH PRRX1 PTPRD DCAF12 EMB VGLL4 MRPS6 CD36 CXCL8 CYTH4 ARHGDIB HLA-E TCIM TMEM176A BPGM SLC2A1 SMS CENPM PHACTR1 IFI6 GJB2 ENPP2 GSTO1 HELZ TTYH1 TFPI LIMCH1 TAFA5 TCF4 ATP8B4 MXRA8 TPI1 GNS FSTL5 MIA HPDL TWIST1 USP15 SRPX2 SPP1 EPB41 RARRES2 FAM13A TSPAN18 COX6C TUBB4B SLITRK5 TLN2 PHLDA1 UBB ABCG2 LSM5 CDH12 ITPR2 BAZ1A RHOQ SHTN1 FBXO32 BUB3 ITSN2 ABCA1 FABP5 MFAP4 RTN1 EFEMP1 CD59 DNAJB4 JAK2 MBNL1 CD248 HES1 NSG1 PHOSPHO1 CCN2 POLR2J CD93 HBM HMOX1 AIF1L ANAPC11 FERMT2 SLFN11 NR4A3 CADM2 B2M WAS FMN1 RDX ATP1B3 MPZ AHNAK CENPU CLTC RGL1 GADD45A SYT11 TMEM176B DAZAP2 RAB5C CX3CR1 PMEL SERPINB1 RIPOR1 TRIR DNAJB6 PKP4 NR4A1 LYL1 MLANA S100A10 PLIN2 AGR2 PYCARD PGRMC1 P4HA3 POU2F2 TYMS TOMM7 AP1S2 SRGN ZCCHC24 SSBP2 CLEC7A IL1B PEX5L PHLDB2 CXCL12 VDAC3 WDR26 RETN CSTB RBMS3 C11orf96 S100A1 CAP1 VSIG4 HECA BTG3 PHGDH RILPL2 CDH2 EFNA5 MEST CD83 DMD TLE4 MAF MT-CO3 RASL11B PDPN ZFP36 RANBP1 EMCN RCAN1 HSPA5 CXCR4 MAFB FOXP2 SMC4 CYBB IGF2BP2 PLEKHA2 GMDS TFF3 CCDC34 EPHA7 HEMGN H1-1 HHEX IRX1 HBZ SFPQ ADGRG1 SNRPG PLEKHA4 TPX2 HCK PEG10 CACYBP CADM1 VLDLR PSAP RGCC NEFM ETS2 C1QB SIPA1L2 LAMP1 ZFYVE16 LY96 GAS7 NRXN1 ETV1 ARHGAP4 KCNJ13 JCAD RHAG MDFIC FILIP1L LRP1 STAB1 TK1 ADGRV1 NRP1 GYPA PTMA FXYD1 PIK3AP1 CA2 HMBS MOSPD2 CABLES1 ARHGEF26 VCAN FOXC1 GPR34 AFF4 CLEC11A IGF1 IQGAP1 MTSS1 TNC PIP4K2A RHEB H1-4 APBB1IP RNASE1 PRDX6 STK10 JUND TYR OLFML2A ZSWIM6 PLP1 TLNRD1 CPM PPP1R1A MGAT5 SMC3 GLS LY86 FRZB LDB2 PIK3CG LSM4 SMG1 LAMA2 ITIH5 BMP2K HACD1 SLC25A5 NIPBL TNFRSF21 COLEC12 NOAZFP PLAT LONP2 ATP1B1 COL11A1
Column: pnas.2322124121.sd01.xlsx-soupx15pcwcombined_allmarkers-Unnamed_0

Genes (1569): RB1 SH3BGRL3 GRK2 PRCP PRDX6 NPL FOXD3 PPIF ABCG1 SMIM1 ARL6IP1 MYL4 LSM5 SIDT1 SMCHD1 MYO9B LAMB1 EZR PLEKHA2 PPP1R1C GAP43 RAN OGN MFAP4 CKS2 PHLDA1 ANKRD28 TYR POLR2L LILRB5 PYGL EDNRA TMEM230 ATP8B4 SOX18 FIGN SERPINE2 F13A1 SOX2 PDIA3 CELF2 CORO1A CD300A HEY2 RNF213 DAB2 CXCR4 FIBIN SLC40A1 CLU IPMK UCHL1 MKNK1 FGL2 AOPEP SLC24A5 NBL1 PLA2G15 ENPP2 MOSPD2 LAIR1 ARHGEF10 NR4A2 AFAP1L2 MYLIP MCL1 SLC16A2 COL6A3 CENPU ADAP2 RDX PCF11 WLS TBX2 SYNE1 COL6A2 PDGFD STAB1 NCF4 SP5 MINDY2 SCAMP2 PRIMA1 PAG1 ANAPC11 TIMP3 SRGAP1 SECISBP2L S100A6 CNN3 GPC3 MCAM CD163L1 RETN SDCBP ATP6V0A1 AP1B1 MDFIC PEG10 PEBP1 CDH6 DNAJB6 SEMA5A RAPGEF5 SLC2A3 COL2A1 PLIN2 SQSTM1 NR2F2 FARP1 ASPA CEBPB MBNL1 CDCA4 ARID5B SKIL COTL1 ARHGAP45 ROBO1 SFPQ BANF1 TYROBP EFNB2 SFMBT2 IL4R ITGAM GPM6B FECH PLTP TTYH3 RPL36 HNMT CTDSPL RNF130 IRF2BP2 HLA-E ITGA8 LIMCH1 TRPM1 FBLN1 SCD CAV1 CLTA ELOB ID4 NABP1 ELL2 GMPR RPS18 CCL2 YBX3 RHOG ZNF331 MATN3 TWIST1 TMEM106A CASP3 RRM2 DMTN LMNA PTH1R ACTG2 ELF1 BIN1 NUFIP2 THEMIS2 TNFAIP6 CREG1 MAFB VASP RFC3 PHOSPHO1 METRN SH2B3 TSC22D4 ITM2A CD63 LGI4 FXYD3 GPC1 ALOX5AP LDB2 CD84 JUND DMXL2 REV3L CHL1 ELOVL2 PPP1R14B GNA15 WDFY1 RAP2B TAPBP BTG3 FBXO32 DUSP1 POU3F3 NFKBIA WDR26 COL9A3 RESF1 SPINT2 ITSN2 HSPA1A PYCARD SKAP2 ITGA10 MXRA8 SLC1A3 PTN BLNK LYVE1 DCK POSTN CEP170 COL4A2 PAX3 CDH1 PTPRC CLMN SCN7A TGFBR3 PTAFR ASRGL1 FBN1 ARHGAP42 TRIB1 PLEKHB2 WWTR1 AHNAK2 ADCY7 PAFAH1B3 PRNP KDELR2 ROBO4 HERPUD1 FAHD2B ESAM BCAM SLC5A3 S100A10 TWF1 HBQ1 USP15 CTSZ RGS10 COL6A1 KLF5 CD209 P4HA3 MAD2L1 ACKR3 CCL4L2 ETS2 ADGRB3 IFRD1 PDLIM2 GDF10 ALAS2 COCH SOCS1 PGRMC1 TLR2 NFIL3 CDH19 HBG2 CAV2 TNFRSF11B ARHGEF26 TUBB RGS1 SPTBN1 LY96 CCL3 DHH SEMA3B HES6 PLEKHA4 PRSS35 GPNMB IGFBP2 APLP2 METTL9 ANP32B GSN SSBP2 RGS2 RAD21 PTPRD MGAT1 CSF1R HDAC9 CACYBP SSX2IP HMGN2 MAP3K8 YWHAB KDELR3 PIN1 EPHA7 TNC INSC MFSD1 PDPN VEGFA NEK1 EP300 SLC9A9 ZFP36 CDV3 ZBTB20 COMT CD14 SELENBP1 LUZP2 SOD2 NAMPT SLC3A2 GNS VSIG4 MT-CO1 TALDO1 SHTN1 SLC26A7 TFRC PCNA SESN1 ATP2B1 DIP2B NRIP1 M6PR AXL CENPM LY6E NCF1 CCDC34 IGFBP5 GABARAPL2 SMC2 MS4A4A PCDH7 SNX9 PHLDA3 ATP1A1 ITIH5 STK17B RHOQ H2AX ADGRE5 FMOD PDGFRA CAVIN1 BMP2K AIF1 UACA PPP1R15B ARHGDIB BRI3 H1-1 LSM4 GNG2 HBA1 FERMT2 SRGAP2B TRIM58 RIMS2 GFRA3 CKLF RFLNB ZFAND5 STAT3 TPT1 CKAP2 NRP1 LPAR1 KLF2 SLCO2B1 MAZ LTBP4 MXRA5 DDIT4 PTGDS LIMS1 LY86 LCP1 KDR PLXDC1 CXCL12 IGFBP6 CA2 FGF9 ANKRD12 PIK3AP1 COL4A1 HPDL TPI1 MZT2B MOXD1 BZW2 BTG2 DDX3X FDFT1 TCP11L2 IL10RA RIN2 RPL12 ATF3 PCDH18 TXNIP VPS13C SPI1 LYN PUF60 B2M MYL9 TNFRSF11A NFKBIZ HSPA12A PIM3 FBXO7 TFEC FAP PRRX1 ASS1 DPP7 TGFBR2 ZNF536 HAGH GYPA ARHGAP18 TBC1D4 METAP2 CTSB CALM3 RAB11FIP1 CXCL16 ROCK1 WSB1 ELN JUN DOCK8 MLPH CUEDC2 FOLR2 TSHZ2 SOCS6 SLC25A37 TENT5C CCDC85B VGLL3 OSR2 GAL TUBB6 MGP SP100 ISLR USP53 SMOC2 C7 EVI2B NAV3 RAB27A ALDH2 CXXC5 H1-4 SMC3 AFF4 ADIPOR1 VCAN CDKN1A WDR45B EHD4 HCST NDC80 IER2 RBMS3 CANX CEBPD CENPH OSBPL9 FOSL2 FLRT2 RGCC ADGRG1 TCIM HAPSTR1 SIPA1L2 CHD1 ANXA5 PDGFRL CSRNP1 H1-3 LAMA2 PDZD2 GADD45A IFT25 ATP6V0D1 DPYSL3 QKI YTHDF3 ABCA10 GSTP1 MIDN MGAT4A LAT2 SLIT2 HPGD MEOX2 CD248 A2M PEA15 STXBP1 OLFML2B RIOK3 GLS COPZ2 HEXA FADS1 NFKBID FYN RPA3 NCAM1 CD34 MEGF9 SLC7A8 COL21A1 CCNDBP1 FGFBP3 PDK4 LMNB1 ZIC1 SLITRK2 PTPDC1 PIP4K2A KCNE4 GPR137B CDK4 PSME4 GJB2 ZEB2 ARL4A MMP15 JAM3 RPL8 HILPDA MT-ND1 TMEM176B HMGB1 H1-5 OSBP2 NAIP HBB MSMO1 ETV1 ANXA2 TMEM132B ARID5A IGSF8 CTNNAL1 LRRFIP1 GRIA2 SQLE MITF IER5 GPR155 SELENOP WDFY3 DCLK1 PAPPA STK10 PTPN6 ARPC1B EDNRB APOC1 NINJ1 CKB TLN2 ARHGAP20 NT5DC2 GRN CD163 PMP2 FYB1 APCDD1 CELF1 ASAH1 EPB41L3 ENTPD2 BIRC5 OLFML2A PLXDC2 TXN ARL4C MNDA ACTN4 DCN PLLP PDLIM4 CHCHD6 CALD1 NCOA7 LHFPL6 CKS1B NPC2 PPP1R18 RIPOR1 DAG1 HBM PDGFC APOE VAMP5 MAP4K4 OAF WFDC2 PTPRE PDE5A CCDC88A TUT7 LRRTM1 C2 PTTG1IP CENPF LRP1 CSTB C1QB VASH2 ITM2C EMP3 CADM1 STX7 ZFYVE16 LGMN ITPR2 IGSF6 SGK1 AGR2 TPM1 FOSB KRT19 C1QA PTX3 GNA13 MGST1 SAMSN1 RGL1 ST6GAL1 JAK2 IRF8 BCL2A1 CPEB4 H3C8 LDLR C1QC RAB38 MFAP2 TPP1 OTOR ZFHX4 CAT PTCH1 PTBP3 HCLS1 S100A13 UBE2C SRPX BHLHE41 CNMD FNIP2 TNFRSF21 ST3GAL4 UTRN JMJD1C GADD45B FILIP1L ERBB3 FSCN1 PHLDB2 SLITRK5 CCDC80 HCK TYMS SULF2 TDRD3 GZF1 NR4A1 PCGF5 PLXND1 RCN3 SYNE2 CD74 RND3 THSD7A CYBB CDKN1C NCKAP1L HBA2 SMG1 EPB41L2 KRT1 TLE4 GATM KRT18 PSAP KLF9 NRXN1 HNRNPU CLCN7 CSF3R CCL4 PTPRF NUCKS1 PLD4 LRRN3 S100A16 SGCD C6orf62 HBEGF AHNAK SPATS2L SPTSSA MPZ METRNL SLC2A1 SNX6 CITED1 ACSL1 HECA CTSS CYBA FXYD1 BID ANGPT1 MDK RAPH1 ST3GAL6 NPFFR1 RETREG1 IER3 FAM13A DUSP6 DAB1 GDF15 CPE LAMP1 CMC2 CD4 TRIR EMP2 SNCA LGALS3 ITPRID2 ACTB STRADB ETS1 COL26A1 PON2 CYTH4 S100A1 JPT1 UBALD2 TAGAP CARD8 AKAP13 NR2F1 RHOBTB3 DACH1 ABCA1 SLC4A1 RNF13 TBC1D9 PRXL2A SLA GASK1B YPEL5 HSPA1B TGFBI INTS6 PPP1R15A CD9 NCAPG SPP1 CREM SMC4 SLC7A5 RORB PEPD SAT1 CYP1B1 TGM2 GPR143 TAFA5 FOXO3 RHBDF2 CMTM6 TMOD2 MMP17 CHORDC1 IRX5 S100B CNPY3 TIMP1 GJB6 PPFIBP1 USP36 STARD13 RHOB CXCL8 ATP5F1E ALDH1A1 BAZ1A HSP90AA1 SIRPA SETX NRP2 SELENOT HES1 IFITM2 NKD1 HS3ST3B1 BCAN KRT8 GATA2 LPL NCF2 RNASET2 LIMA1 MICALL2 CADM2 CD83 CD200R1 BLVRA MSN KLF3 ABRACL PLAT TMTC1 RAB11A PABPC1 TNFAIP2 LGR5 GYPC GNAI2 PTPN14 UBE2H NFE2L2 COL5A1 ANKRD50 EMB PLPPR5 IQGAP1 RNASE6 ZFP36L1 LUM HBZ PPT1 GLTP EMP1 PEX5L RAB5C TSC22D3 ACP5 CLDN4 MRC1 TNFRSF1B NOAZFP FRMD4B NTRK2 ETF1 WAS YOD1 EGFR UBXN2A HRH1 PODXL MTSS1 TFF3 TSPAN8 HLA-A IL6R CD86 HSD17B11 CD55 NLRP3 SERPINB1 BUB3 HLA-DRB1 VLDLR ITGB8 CALM1 EFHD2 GPM6A MAP3K2 SERPINF1 PDE4B CLDN3 AHSP ID1 PTP4A2 VAMP8 NPR3 MAP3K3 MRPS6 C3AR1 AHCYL2 SNX2 MYH9 CALCRL CDH11 SVIL PTPRZ1 IL1B HSPH1 CRIP2 GAPDH ZCCHC24 DUSP2 COL3A1 GAS2L3 HSPA5 ITGA6 FAM91A1 FABP5 TUBA1B ABCG2 BTBD3 MLANA MT-ND2 OSBPL11 FTH1 MEST RILPL2 ALX1 PLAC9 CCDC170 NIPBL ANKH RGS20 BCL2 CLTC S100A11 ATP1B3 PREX1 HSP90B1 RHOU RPS2 ODF2L UNC93B1 CSRP1 BSG IRS2 IFITM3 GSTO1 RHOC SIGLEC1 C2CD4B RHEB MAP3K1 CLEC14A PARP14 PAQR6 ADAM23 GRIK3 CD37 SPTAN1 WWP1 RRBP1 CMTM5 UBB FAM53C TSPAN10 BACE2 CYSTM1 HMBS SYK CD59 SRGAP3 SRGN OMD COLEC12 CTHRC1 C11orf96 HSPG2 ADGRG2 SLC35F1 UBE2S KBTBD8 EMCN RUNX1 EPCAM BICD1 SLC38A2 TUBB4B EPM2AIP1 LPAR6 HEMGN NID2 VDAC3 FAM107B FERMT3 ABLIM1 TAGLN2 LST1 SIVA1 CITED2 BPGM SORCS1 POU2F2 CTSK GLUL GPR65 NDNF HLA-DMB CADM4 PLEK FUT8 NEU1 COL9A2 LTC4S GMFG MIMS2 L1CAM DUT VGLL4 PMP22 B3GNT5 PDGFB C5AR1 CYFIP1 ACTR2 TMEM123 HAPLN1 MBP MKRN1 COL12A1 CRISPLD2 MTMR6 RANBP1 ZC3H12C GMDS F3 C1orf115 FPR1 HBG1 ZSWIM6 PIM1 INSIG1 NKAIN3 AP1S2 TOR4A MIA EGFL7 ARHGAP29 FAM111A COX6C COL11A2 BMP2 FMNL1 PTGER4 IFI16 RCSD1 AKAP12 IFIT2 KPNA2 AAK1 RANBP2 SNX18 DNAJB4 SNRPE EPHX1 TPST2 MS4A7 RAB7A RBM38 CLEC11A HACD1 CREB5 WIPF1 PRDX2 FTL LPGAT1 TACC1 ECRG4 FKBP1A SLC15A3 IVNS1ABP FADS2 FMN1 FKBP8 PTMA FSTL5 MMP16 SLC25A5 ZNF385D ARHGAP26 GPR183 HPGDS CABLES1 TCF4 COL5A2 DICER1 CCL3L1 COLGALT1 PSMC3 IFI27L2 ADAM10 ADAMTS1 H2AC20 MEF2D FXYD5 NTRK3 SAMHD1 TPM2 CBX5 OLFML3 H1-2 CREBRF STK4 CPM PCSK1N RGS19 RAB32 GJA1 CMKLR1 IKZF1 TSPAN18 MT-ND3 GLRX5 SGMS1 IL6ST CENPX GLIPR1 IGFBP7 PIR RNF24 FXYD6 SORBS1 IL11RA EPS15 NOTUM RHOJ TYMP DCT NCOA4 CASP1 THSD4 PRMT2 MT-CO2 CD53 RPL29 TMEM176A TLR4 HINT1 PRDM1 MEF2A ADIRF RRM1 COL15A1 COL11A1 RNASE1 GPR34 PLEKHO2 AFF3 DAAM1 EDN3 MYO1F NUSAP1 CEP350 LITAF MGAT5 NNAT ARHGAP4 CST3 RAB20 EGFL6 DAZAP2 HMGA1 DST VCL GRB2 TOMM7 PCOLCE CD36 DMD ATAD2 VCAM1 CTSL MAPKAPK2 ALCAM PDRG1 PKDCC SLC43A2 OAZ1 EIF3E FGFR1 SNRPD1 CYTH1 PCLAF ALDH1A2 HHEX ARL4D ENAH PMEL NRXN3 PLS3 OGFRL1 LSM3 CLDN11 LIPA FCHSD2 TMEM106C MARCKSL1 ZNF503 ATP6V0B UBL3 ABCA8 SNRPG RBM47 SKA2 CAPZB RCAN1 MT3 FLRT3 BAMBI CD68 PECAM1 MPEG1 SYT1 HMGB2 TFPI H2AZ1 ICAM1 SYT11 TMPO MCOLN1 ASPN NUPR1 VAT1 FAM120A SOCS3 NCAM2 CFH TLNRD1 MYO10 HLA-DRA SPC25 FOXP2 P2RY13 ADA2 PSAT1 LAPTM5 PLAUR LYL1 KLF4 LGALS1 NDRG2 COL1A2 TIMP2 EMILIN2 DOCK2 HMOX1 FCGR2A ATP1A2 CCN1 SPARCL1 GIMAP7 NUDT4 APOD SNRPF SKP1 ARRB2 ITGB3BP TNS3 EFNA5 RAMP2 BCAT1 KCTD12 PLSCR1 IGF2BP2 RASGEF1B MARCKS APBB1IP SPRY1 ADGRV1 MEF2C EVI2A LRRC17 TYRP1 RASSF4 CX3CR1 FBXO2 IFI6 BCL2L1 ITM2B HSPA8 LMO2 PHACTR1 ARID3A ID2 ITGA2 HLA-B KLF6 KLF1 FOXD1 LMTK1 MYO6 EGR3 INPP5D TESC MOB1A SRSF2 CD93 FIS1 CD28 HGF HMGCS1 MYO5A CFLAR RASL11B MAF RAB31 SPECC1 RPLP0 HLX LAMP2 PPP1R1A CDK1 MSR1 FAM181B ARHGAP15 TOP2A RELN PNRC1 PKP4 NHERF1 ABCB5 SPARC UBE2D3 USH1C HELZ SPRED1 BMP5 SCRG1 ZNF703 CTSD ATP1B1 PCDH12 TEAD1 CSF2RA CDO1 TMPRSS5 DBI MAT2A XKR4 NEFM PPDPF CHST9 TUBA1A CRYL1 MPP1 GAS7 CLDN9 SORT1 ARPC3 CPB1 NEDD4L AIF1L ARHGAP30 PFN1 TBXAS1 KCNJ13 PER1 CLEC7A EFEMP1 TMEM100 UBE2T STMN1 GSPT1 NASP NFATC2 CD81 SAMM50 UBE2E3 CAP1 TSPAN15 ARPC2 RHBDF1 JCAD TF SLFN11 MAP2K3 SMS GATA3 PMAIP1 CXADR PSMD14 ADAM17 KHDRBS3 FRZB CALB1 DDX21 PPIC ATP6V1B2 SLC25A39 DEK TTYH1 SNRPB RARRES2 PCBP4 REL FCGRT CLDN5 H2AZ2 MAN1A1 TUBB2B NREP ABI1 CDKN2D EPB41 CTSA CCN2 TRIM38 GPSM3 ZNF106 MLIP PHGDH STK32A OTUD1 SNX3 CDH7 PLPP3 LRRN4CL ACAP2 CNTN1 PLEKHG1 LRATD1 COL28A1 LCP2 NKAIN4 CCR1 SFRP1 FN1 TPX2 PTEN MT-CO3 IGF1 ECSCR GYPB PMEPA1 COL9A1 MT2A BNIP3L PTGES3 COL1A1 SLC26A2 TMSB10 BST2 H4C3 ENDOD1 TASL COL14A1 EGR2 POLR2J KDM6B TACC2 UGT8 PCDH9 RTN1 VIM RNF149 CFL1 ANK3 TNFAIP3 GNG11 CD44 TK1 ZNF267 BRICD5 GAL3ST1 CRABP2 MS4A6A RBPJ LRRC75A CYB5A LYZ NELL2 TGFB1 DNAJC8 GAS6 SMAP2 RBP1 C1QL1 UCP2 MYADM LAMC1 CRISPLD1 CYRIB BNC2 CNP FBLN2 NICOL1 CA3 SOX10 SCN9A PLAAT3 RPL22L1 TRIL PPP2R2B TGFBR1 TSPAN7 PPP1R3B FOXC2 BLVRB CRABP1 C1orf198 NSG1 PPP1R1B PICALM YBX1 LONP2 WASHC4 MMP2 GIMAP4 CRYAB DCAF12 IRX1 C9orf72 R3HDM4 HLA-C PPIA CYP27A1 NR4A3 ADAM12 LAMA4 PLXNC1 LRRC4C TBC1D7 ZWINT VWA1 DOK2 FCER1G FKBP15 SPHK1 PSIP1 RAB3IL1 PTMS EPB42 PIK3CG SEMA3D ITGB2 PLEKHA5 TMSB4X HAVCR2 CD24 SCG5 CDH5 ANXA1 PLP1 CTSC PTTG1 MALT1 FOXC1 TJP1 NAGA MGLL TPM3 CDH2 ANP32E MET CRYM
Column: pnas.2322124121.sd01.xlsx-soupx15pcwcombined_allmarkers-gene

Paper: PMC11626139 (part 1 of 2)
